Source: Rummagene, which extracts columns of genes from supplementary tables. Genes are given as human symbols even where the study used another organism, and not in the table's order.

Genes (13): PEX1, PEX10, PEX12, PEX13, PEX14, PEX16, PEX19, PEX2, PEX26, PEX3, PEX5, PEX6, PEX7
Column: pjab-92-463.nxml--Gene
Caption: to form by the division of pre-exiting peroxisomes after the import of newly synthesized proteins.**3**  Complementation groups (CGs) and PEX genes of peroxisome deficienciesUS/EUPEX1PEX2PEX3PEX5PEX6PEX7PEX10PEX11βPEX12PEX13PEX14PEX16PEX19PEX26

Paper: PMC5328784
